Gene lists read by software from the paper's tables and supplementary files (Rummagene). Names were converted to human gene symbols, whatever the organism studied; row order is not kept.

Genes (9): CCNL2, CRLF1, ERCC1, MAPK10, MYH11, PRCP, PTPN9, SHH, ZBTB20
Column: mmr-21-04-1921.nxml--Gene_symbol
Caption: two groups: ZBTB20, Cyclin L2 (CCNL2), PTPN9, ERCC1, CRLF1, SHH, PRCP, MAPK10, and MYH11 (**Table VIII**)  The genes of bone tissue and their regulatory miRNAsZBTB20CCNL2PTPN9ERCC1CRLF1SHHPRCPMAPK10MYH11

Paper: PMC7057810
